Paper: PMC11492784
Source: Rummagene, which extracts columns of genes from supplementary tables. Genes are given as human symbols even where the study used another organism, and not in the table's order.

Column: 13073_2024_1394_MOESM7_ESM.xlsx-Sheet1-Unnamed_8
Genes (24): PTK2B DLG4 LRP5 MYCBP2 NPNT SLC6A2 MAPK11 LRIG1 MAP3K7 PAK1 TEAD3 CSNK1D TAB2 NOTCH2 RHO TH ATF3 KCNJ6 KL CDH1 FGR GRIN1 NEUROD4 PRKCI

Column: 13073_2024_1394_MOESM7_ESM.xlsx-Sheet1-Unnamed_9
Genes (27): PPP3R1 SKAP2 ELOVL2 METAP2 NEUROD4 PTPN9 RIOX1 SMURF2 ROBO1 VPS4B NRG4 ADRA2B RASSF10 CDH1 PAX7 STAM SLC16A10 PRKN LRIG1 SULF1 PPM1E GALNS NEUROD2 CDK5RAP2 CSRP3 FDFT1 SAP18

Column: 13073_2024_1394_MOESM7_ESM.xlsx-Sheet1-Unnamed_10
Genes (14): CCM2 ERCC6 PAPPA RASA2 CAMSAP1 SIX1 STAT5B IGF2BP3 NLGN2 ORAI1 HNRNPA1 ZHX2 LSS HOMER2

Column: 13073_2024_1394_MOESM7_ESM.xlsx-Sheet1-Unnamed_11
Genes (7): DESI2 GNA12 HAP1 PRDM16 SNCG ICMT CGAS
